Paper: PMC2838864 (part 1 of 4)
Source: Rummagene, which extracts columns of genes from supplementary tables. Genes are given as human symbols even where the study used another organism, and not in the table's order.

Column: 1471-2105-11-108-S1.TXT--Unnamed_1
Caption: to as the "B" (down) group (see examples of SplicerAV output in additional files **1**)  Additional file 1Tab delimited SplicerAV output of HRAS vs. GFP over-expression  Click here for file
Genes (2101): YPEL5, DPP9, ITCH, GID8, TSPAN14, ATP2A2, ITGB8, DDR1, STAT5B, PCYT1A, LETM1, STRADA, KLHDC4, MICALL1, TMEM234, DGCR8, EXOC6B, TRPM7, GNAO1, TSPAN31, GDI2, MYADM, CTTN, TRIM33, PTGFRN, PPIE, COL4A1, PLK3, NCOA5, RPL37, CSNK1G3, GGA1, SH3KBP1, RAB5C, CNOT6, PHB1, COL5A2, HACL2, CARS1, ASAP1, CERS3, ATN1, LARP4B, TTLL4, APH1A, PCMT1, MAP2K7, ESRP2, SEC22C, CACNA1I, PRSS23, PLPP5, SNX27, CUL3, INTS15, TRPC1, FXYD3, GOPC, NDRG1, RPL22, NOL6, ADAMTS1, SYDE1, SERPINA1, FOSL2, UBA6, GALNT1, PRKD2, COX5B, IRS2, XRN2, COPZ1, FAS, PERP, WWC1, NKIRAS2, LUC7L2, RNF13, TOR1AIP1, RFX5, CHD1, TAX1BP3, AASDH, TAF1D, OTUD7B, HPS4, BIN3, KCNJ5, SNCA, MCL1, MPZL1, TNFAIP3, SH3D19, DNAAF9, POU2F2, RRAGC, BBX, DERL1, AGA, DLGAP4, LAMC1, GRPEL1, TTC17, OSBPL5, TLE1, PHLDA1, ZNF93, STK4, NOP56, SSH1, DCTD, UBALD2, SLC25A37, GSN, WASHC4, RHOA, B3GNT2, AHCYL1, PHF20L1, EREG, SELENOI, LURAP1L, RPS6, CTSB, TMEM131L, RBM25, FN1, NR2F6, GLS, SEC62, UNC93B1, CTDSPL, PPP2R5B, MAPKAP1, SLC35A3, NUS1, SLC44A2, CLN8, PIGO, GPC1, CLCA2, HLA-E, GNA12, CTIF, RUFY3, SPARC, FXR1, ARHGAP5, COX4I1, UGCG, SEC11A, ABI1, TGFA, ESYT2, MAOA, DMPK, HEG1, RABGGTB, NEDD4L, ERMP1, SLC5A3, SREK1IP1, PTGS1, KCTD10, GPR107, JARID2, PLXNA2, ZBTB7B, TNFRSF1A, SCAF11, SRA1, DBNDD2, CALM1, RANBP2, KCNIP3, UBAP2, YME1L1, SUGT1, FAF1, MMP28, SDF4, VPS13A, LRBA, TOMM70, FAM222B, MAN2C1, SERPINB1, ZFAND3, HFE, TNFRSF10A, TMX4, EPN1, AGGF1, ETS2, YY1, TFRC, SH3PXD2A, PRPF40A, CALU, SNX22, FADS1, KIDINS220, COL12A1, MCC, XRCC5, HLA-G, ABCC1, MTHFD1L, EFNB2, WDR27, MAP1LC3B, WDR74, TMEM245, RNF213, TMEM168, EMC8, MED13, SELENOW, JPT2, SLC12A2, GOLGB1, TBC1D2B, CD164, AKTIP, DESI2, HSP90AB1, IDH3B, MFN2, GLYR1, TMEM87A, CAVIN1, UBTF, TMEM9, LIMA1, TRAPPC12, TRIR, DNAJC16, CSE1L, STAU1, LTB4R, TMEM41B, EMP1, SORBS3, RAP1A, FEM1B, OGT, CBL, MBTPS1, CAPZB, HIGD1A, HDGFL3, NABP1, UVSSA, ITGB4, SLC4A7, RNF123, ATP13A3, SLC35A2, TNFSF10, YARS1, IWS1, SERBP1, SYPL1, NDFIP2, SEMA3F, TRIM44, SULF2, GSS, SULT1A2, ESPN, ZCCHC17, HIPK2, COQ9, HNRNPH1, ZZZ3, LUC7L, GAPVD1, TCTN3, FARSA, SKAP2, CHD7, IVNS1ABP, SRRT, ELAVL1, UXS1, PPTC7, SCRN2, BCLAF1, TENT2, RPL28, CD59, ATP5MC3, PBRM1, SLC35D1, ACTR2, ZBTB4, ADGRG1, ICAM1, TMEM45B, LAMA3, KLK7, PROM2, PTP4A2, NRP2, PACS1, NAV2, ZNF451, SLC26A6, RUNX1, QKI, SBF1, DYNC2I2, CTNND1, MED8, TSPAN5, AKR1C2, DDOST, DCBLD2, LAPTM4B, COL6A2, ITGB1, ARFGAP1, DAZAP2, FRYL, CTNNB1, OS9, GATAD2A, CHURC1, ADD1, MAX, TREX1, BAZ1A, RAB5A, SACK1A, RALBP1, STK11, GDE1, PBXIP1, LAMC2, PLEKHA5, TRAPPC3, TIMM10B, AXL, LYAR, UBA2, NPEPPS, RAD21, ESD, ACTR1A, CDK10, BNIP3L, CAV2, CDH11, RCN2, CCN1, ERP44, MRPS22, HSD17B14, EIF4EBP2, EMP2, GSTM1, GNS, LPIN1, BTN2A1, DHCR7, EIF4G1, CMTM3, PRKAB2, SFSWAP, PLXNA1, POMGNT1, STIM2, FLYWCH1, STOML1, CIZ1, WDR48, PALLD, SH3GLB1, WIPI2, JAG1, KLF5, PSMA1, DHX15, SERPINB13, WTAP, UGGT1, NUDC, FZR1, PYCR2, UBE2D2, ARL4C, PPP1R15A, RTKN, MRM2, SND1, PICALM, FRMD4B, JRK, MARCKS, SMYD2, FAR1, MED19, KPNA4, PHPT1, EIF3B, DNAJC1, CHD1L, COL8A2, IL4R, FAM3A, XPNPEP1, PAICS, VEZT, TNK2, MRPL41, MGST1, NF1, CCNL1, USB1, CSNK1E, TNFRSF25, RBMS3, TRABD, HNRNPH3, ZNF655, EIF4A1, PDPN, JTB, PCBP2, GPATCH4, DYNLRB1, INTS10, PBX2, RBBP6, ASXL1, PARP2, FERMT1, MR1, PWP1, MAU2, RAD1, RRP1B, CCND2, HADH, BHLHE40, SSBP2, EGR1, LAD1, RAB14, RAI1, TMPRSS2, TCEA1, TJAP1, PTK2, PAIP2, UBE2N, UFM1, ACTR3, PSMB4, TAOK2, DAPP1, LRRFIP2, SLC44A1, N4BP2L2, WDR33, ATP2C1, NELFCD, MPRIP, MIMS2, KPNB1, B4GALT5, MYO1B, CLIP4, RALB, NAA38, PAM, GFM1, HDAC6, UBE2L3, RPL17, HIVEP2, RAC1, UBE2G2, PRKRIP1, MPHOSPH8, PRPF4, ACTN4, FKBP15, ANGPTL4, SNX6, LDB1, SMARCA4, SAFB2, CYP51A1, CMTM4, MRPL51, U2SURP, SAE1, PER1, TP53I11, EZR, CCT6A, AIMP1, CDK16, MTMR11, TP63, ZNF207, NAA25, CCT2, HNRNPA0, TFAP2A, PPP4R3B, DMWD, ANTXR1, AIF1, NPRL3, CDK12, ACP1, DDX17, ACSL1, GANAB, C6orf62, SOWAHC, ITM2B, DIAPH1, OCIAD1, LUZP1, FYRD1, LOXL2, LRCH4, JUN, FAM162A, FKBP11, MZF1, STAT3, SNX3, ETS1, DOCK1, ANAPC4, SLC35H1, HNRNPA3, CXXC1, PITPNB, TPCN1, SAMD4A, SPG11, SMURF2, TRA2A, SRPRB, NFIX, MIEF1, COL1A1, GNAI3, ANKIB1, SIAE, SLC7A8, EML3, SHB, RHBDD2, BTF3, MAFF, KLF10, AHNAK2, S100A11, IDE, MAP3K9, VPS13D, NCOA3, CCDC8, EEF2, RDH13, TMEM107, UBR2, TPM4, FOXP1, LSM14A, PAPOLG, COL4A6, GIGYF2, MKNK2, MVK, RICTOR, GPR153, WAC, NCBP2, FST, OTUD5, FLOT1, COL6A1, MTHFR, DEGS1, WDFY3, TMED7, AKAP12, EXT2, IGF2R, NLGN2, ARL6IP5, AP1M2, PPP3CA, CYB561, HADHA, RAN, RBFOX2, PDIA3, CANT1, BMPR2, PRRC2A, TEX264, RBM17, SYNJ2, MYDGF, CMTM6, TPGS2, ZBTB38, CD6, BRD1, GRB10, R3HDM4, PTPN2, AKAP1, SLC22A23, DAB2, ARF4, PSAT1, MAPKAPK3, NPAS2, MXD1, TM2D3, TNK1, LEPROTL1, BICD1, TBC1D5, ATG13, KIAA0040, RAB10, ARPC4, BCAP29, PARD3, PPP1R12A, YAP1, CLN3, RAPGEF1, LTBP4, RAB34, LAMA1, KIRREL1, FGFR2, KRCC1, LRRC8A, HYPK, TM4SF1, PARP6, RER1, RPS16, GLUD1, BRD7, SH3GLB2, ITGB5, BMP2, EIF1AX, GM2A, MBNL2, ALDH3A2, SMARCB1, ABCG1, HM13, PC, ASAP3, PCGF1, SGSM3, MGLL, SDAD1, WEE1, P4HB, MTO1, PKP4, MGAT4B, MKI67, SERTAD2, TRIOBP, EXOSC4, CHTOP, SAP30BP, TJP1, PDCD6, HSPH1, SPPL2B, TSEN15, FBLIM1, LTAP1, SPEG, MED23, SLC39A13, DCTN1, CSGALNACT2, DARS1, CXADR, ANXA1, CDC16, SRGAP3, CSNK1A1, MAST2, HACD2, TBX19, AJUBA, GPR137, PRKAR1A, HRH3, BUB3, MTMR1, DYNC1H1, MET, PRMT8, MBP, S100A10, ASAH1, MTA1, ZC3H15, ACSL3, HMGXB4, TRAPPC2L, PAFAH1B1, RPS6KA2, PHYKPL, USP4, OGFOD1, NONO, ETF1, PI4KB, TIA1, SNX9, PI3, VOPP1, SON, EXT1, IGFBP4, ZFR, SMARCC1, CAP1, NOP16, LMAN1, ADAM10, PPP6R3, TPCN2, PEA15, TAOK3, SEC63, BIRC6, POLDIP3, CAPN2, DNAJB1, PDHA1, SFT2D1, CDK5RAP2, ARAP1, LRP1, TGFBR1, ZMYM4, LARS1, IQGAP1, KRT17, CACFD1, PPME1, THBS1, FBXO21, PPIG, SCAMP4, ADSL, TXNIP, HNRNPU, GRN, NFIA, AP1G1, MORF4L1, AKIRIN2, AZGP1, CREB5, PIGL, CASP1, NCOR2, LRRFIP1, CALR, TMED5, EWSR1, CNOT7, ARFGEF1, SRSF8, CAMKK2, GSTO1, SGSM2, MALT1, MARK3, CTNNA1, TSPAN4, GLUL, SLC20A2, MUC1, ANTXR2, IDS, LTBP2, URI1, CKAP4, TES, SLC25A35, TOM1L2, ZFP36L1, KPNA1, VPS35, CELF3, VAMP3, CD2BP2, NFKBIZ, HSPA9, GOLGA2, OGA, ECE1, PDXK, C1RL, BTG2, CEP350, ACTN1, DBN1, MORC2, ELL2, RTN4, CDKN2A, ARHGEF2, ZNF146, TOP1, HSPA5, RABGAP1, RANBP3, MKS1, RUBCN, GPM6B, AK2, SLC43A3, GABARAPL1, SORT1, NFE2L1, TOR1A, TAGLN, ERLIN2, SMAD2, GAS6, LDLRAD4, CSNK2A1, FBXW7, RELA, RAP1GDS1, SLC6A17, SIPA1L1, DOCK5, NCOA1, MICAL2, PARVA, PDLIM7, PELI1, CFLAR, RHBDD1, CNPY2, SRPK1, PPDPF, PDLIM5, NDUFB8, TCOF1, ANAPC16, SULT1A1, USP7, TAF2, FKBP8, UBE2R2, KMT2A, XPO6, SAR1B, SLC1A4, CTBP1, SLC30A5, SFPQ, BRD4, SMDT1, TBCB, NET1, TMEM132A, PLEKHG5, KCNK1, DDAH2, ACAA2, ESYT1, CUL4A, NRG1, PLA2G6, ING4, RAB6A, KLF16, BAP1, HMOX2, RASA2, MAP4, ZBTB43, OSBPL8, KCTD13, TM9SF1, STK36, SLC25A28, MKKS, EDF1, COBLL1, LRP10, VDAC1, LMF2, C1QBP, ARVCF, RSPRY1, GOLGA4, SH2B1, DLL1, ARIH1, RETREG2, UBQLN1, ARF3, IFI16, DSG2, PRPF38B, ZC3H7B, PRNP, APLP2, ANKRD28, LSP1, SET, EPC1, GSK3A, ATRN, NAP1L1, ARF1, EMC1, GPSM3, ZPR1, CFAP410, FBXO31, RNASET2, TMEM129, ATG4B, PRSS12, STC2, YWHAE, GTF3C4, GOLGA3, LRPPRC, ADORA2B, KDELR3, RIOK3, CHMP6, SAMD4B, ITGB6, PLCD3, IP6K2, MTF1, SRSF3, CYP2A6, WIZ, GART, ARHGEF7, MDGA1, LARP4, TKT, ATP2B4, BACE2, SLC35F6, NUDCD3, TMED9, CTSC, UBE2G1, LZTS2, CRK, RAB2A, HSPD1, TNFRSF10B, RAB27A, EZH1, MKNK1, KDM4B, AGAP3, BTF3L4, SRSF5, ABCE1, AGPAT2, CABIN1, TINF2, LUC7L3, TMEM39A, PTCRA, HNRNPR, AP2B1, IL6ST, SMTN, RBM5, ANKRD10, SPTAN1, RANGAP1, METAP2, C1orf116, MAPK8IP3, CASP4, OAZ2, CDS2, PREP, TNFRSF21, INO80, MDM4, TUSC3, CDCP1, TMTC3, YIPF5, CCDC93, JPT1, TMEM43, KHDRBS1, WWOX, FAF2, ALS2CL, RBMX, SURF4, OSBPL10, SCARB2, AKR1C1, CPD, SGPP1, SLC9D1, ABLIM1, ADH5, HNRNPL, RRM1, GNAS, PRKAR2A, TNPO1, PIK3C2A, TM2D1, POGLUT1, RC3H2, GDPD5, RO60, KIAA0319L, IFT43, PLAU, THBD, ARPC2, TMEM37, ITPK1, MESP1, TMEM50A, SUGP2, HR, GORASP2, CDC42EP4, SNX5, RHOD, CELF1, TRIM25, ACLY, KRT10, MCCC1, CBX4, B4GALT7, RAB43, NOLC1, AP2A1, SIRPA, ALCAM, UFL1, MGAT2, RNF19B, SESN2, KIAA1217, NMD3, HNRNPDL, SAT1, SLC39A6, SSR1, DICER1, SF3A2, RPP14, LANCL1, MED28, OSBPL3, CAMK2B, ROCK2, HIP1R, NCR2, YIPF6, DSC3, TMEM259, CA12, CASR, NFIB, HPX, TMEM165, TRIO, PXDN, RNF114, NSFL1C, WDR45, TRAM1, OPTN, PSMD1, ALDH3B1, KIAA2013, MALSU1, AK8, TMEM167A, SH3RF2, VCAN, FBXL18, C6orf141, NTRK3, CDV3, H2AX, SHMT2, HEMK1, TIMP3, CYGB, MAGI1, USP33, CYB5R3, SP1, MED12, AKAP13, CEP170, INKA2, BCAM, CLTB, NOAZFP, CDH4, LATS2, CLYBL, CLCF1, TMEM204, CAMTA1, IQCB1, PGS1, DCTN5, DNAJB12, SNRNP70, SLC39A3, MIER2, SEC31A, PROSER1, SMAD5, LSM4, CD58, WDTC1, AGRN, SYNE2, MYOF, TCP11L1, BAIAP2L1, AHNAK, SREK1, OSBP, N4BP1, CAPN1, CHI3L1, G6PC3, KMT5A, ZBTB7A, HELZ2, CAT, MPZL2, CD44, CCM2, NCK1, FBXO7, WWC3, MELTF, GADD45B, IFRD1, NFATC2IP, CD47, EI24, TTC3, UBE2D3, CCNG2, KCTD12, RARA, ZNF12, CBFB, DDX42, BSDC1, CD55, ACIN1, SCAMP2, MTUS1, PNISR, AMD1, CAPRIN1, TGFB2, MAPK12, BCL2L13, ANP32B, CHMP1B, MEIS3, CLCN3, RALA, LPAR2, BAG1, U2AF1, MYO6, PXK, MBD4, PRRC1, PURA, MYO1E, UBE2H, SLC35E1, TMEM41A, MRTFA, POLR2E, TMEM222, TIMP2, RAD23B, FBXO9, TNRC6A, SLC30A1, PARP10, GLTP, IL1B, TRIM8, CDK6, CAST, SERP1, YWHAZ, SNU13, MAPKBP1, ICOSLG, WHR1, THSD4, XDH, RBCK1, OGFR, SNRPA1, ACTG1, NAV1, CD46, NR3C1, EIF5A, ZBTB44, TMCC1, PEX16, RPL4, EPRS1, GFUS, CCNI, BMP1, HOMER3, RASEF, MMP14, MAP4K4, SHROOM1, PRRC2C, ZFP36L2, FAHD2A, NQO1, GHITM, DAZAP1, GABPB2, PLEKHA1, SLC25A29, ERCC1, NT5E, GOLT1B, KDM6B, NAMPT, USP36, RBPMS, SPEN, CNTROB, AIG1, COL27A1, TOR3A, KANK1, TNS4, SUB1, TTLL12, ADAM15, SERPINB8, MAP2K2, RNF19A, WAPL, TMEM9B, PSMD10, KLHL9, CEBPG, DUSP1, TRIM29, CAPN15, ABI2, IPO5, MAFB, SENP6, KDM5B, E2F4, SRSF1, CDKN3, IPO7, DCAF7, VAV2, SRPK2, TBC1D9B, DUSP22, CALM2, AP2A2, DNM1L, ATOSB, PTGR1, ZC3H13, POLR2C, QSER1, PTEN, NXPH3, SAV1, SLC7A11, USP31, PLXNB1, AQP2, DCBLD1, CTSD, CLU, DENR, IL13RA1, HYCC1, SUPT16H, MED13L, SERPINE1, CLIP1, ABR, OSMR, EHD2, MSRB3, ERLEC1, LGALSL, RPUSD3, SEMA4C, POLR2J2, GGNBP2, CNPPD1, PDE1C, KHSRP, SEC61A1, RSRP1, ZBTB17, MAML2, SYNCRIP, SLC33A1, NRIP1, HNRNPK, TAP2, TBC1D22A, SCAMP1, RUVBL2, SEMA3C, TOP2A, PSME3IP1, TPP1, GALE, FLNB, GYG1, POLR1C, CARD10, BNC1, RYK, WNK1, RGS12, SUPT4H1, DNAJA4, PPP1R10, STAT6, ANXA2, SFRP1, CISH, PFDN5, HNRNPM, NECTIN2, MBNL1, STX12, FBLN1, CNIH4, SERINC3, SEC23A, TPM1, SVEP1, P4HA2, STIP1, CPSF1, SSR3, RARG, NUTM1, CLIC4, MEF2D, INTS11, AAK1, SLC25A17, NADK, SLC2A9, SETD5, GAK, EPHB4, KAT6A, ZNF281, FSCN1, WDR41, SRRM2, PDP1, LIMK2, CGGBP1, HTATIP2, GABBR1, PPP2R2A, KLK4, GRK6, OBP2A, PKP3, AXIN1, SNAPC4, SLC2A3, PRICKLE4, MACF1, ZNF598, CALD1, LIMS1, PDPK1, FLRT2, DIMT1, VAMP2, CEACAM1, GPBP1L1, CCNY, SLC35C1, ARID1A, HNRNPUL2, SH3TC1, CHD4, TMEM161A, PRDM2, PMAIP1, KCTD15, SMARCD1, WLS, SIGMAR1, ZRSR2, CLINT1, DSG3, GPATCH8, AP1M1, EFCAB14, TAF15, SCNN1A, CDYL, ARTN, HNRNPD, SRRM1, CXCL14, PRR14, MFF, NOTCH1, FGFR1, SPTBN1, RBM10, DAAM1, SLC66A1, TMCO1, LRRC8C, IGF1R, ATP5IF1, EPM2AIP1, TACC1, TNC, TPD52L1, SUPT6H, PEBP1, MED25, ZFP90, LAMB1, PSME4, NKTR, EIF5, U2AF2, UQCRB, SART3, CC2D1A, MTDH, FLRT3, TBX3, PIP5K1A, ARHGDIA, SPTBN4, PPP6C, SPTLC2, COPS8, NDFIP1, RASSF7, VEGFA, GPAA1, HBEGF, KDM3B, FZD7, RTF2, AFF1, CYP2D6, F2R, RPRD1A, GRK2, SDC2, SMIM7, MYH14, DDX31, ATF3, PSEN1, SDK2, ADAP1, NUP58, MESD, KLHDC3, CD24, CTDSP2, PRRX2, RUFY1, NUCB1, CYB5A, FAM20B, SHC1, ERRFI1, CCDC47, ACTR1B, RHPN1, ANKLE2, ZNF664, SMARCE1, C11orf58, RARRES1, ETV6, TMEM33, IGF2BP2, IRF5, DR1, ATAD3A, MAP3K4, SCARB1, DSC2, MAPK1IP1L, PAPOLA, KMT2C, FGD6, FAM120A, ZNF419, LRRC43, JMJD1C, NADSYN1, B2M, ERLIN1, PLOD2, ATP11B, BPTF, SNRNP27, AMFR, ADD3, KDM2A, NIPBL, ADAMTS5, MAP7, EPAS1, RNF7, SLC41A3, BCL10, HTT, PLPPR2, YWHAQ, CD74, MEAK7, REXO2, ZMYM6, WSB1, SLC6A8, RBM39, PPFIA1, PYM1, PKM, CABP4, BICD2, HACD3, IDI1, PVR, ZNF638, ETV5, ARHGAP35, PDIA4, KIF1B, LARP1, FRMD6, VPS37C, RAPH1, MCAM, SRSF4, TARDBP, MAPK1, KIF5B, TM7SF3, WDR59, CTBP2, NDE1, RPL13A, STK10, CYLD, MBD1, EPPK1, VPS13B, BLVRA, PKD1, SLFN5, CSNK1G2, WDR1, ATP2B1, TMX1, DDX3X, YES1, NAP1L4, FRAS1, GLT8D2, MTMR3, TASOR, GSE1, ATP5PD, HSPA13, LAMTOR5, H3-3B, SDC1, UQCRC2, ARL8B, EP400, CMIP, CXXC5, POFUT2, SQLE, ZNF410, COPS7B, PTP4A1, EXOSC7, POLDIP2, TXN2, STAU2, MAST4, ENDOD1, SPG7, TEX261, APOE, ATP6V0E1, G2E3, SLC2A4RG, RALGAPB, LAMP1, TSEN54, SCD5, ANK3, CHST11, ZNF106, ERBB3, TRA2B, PRKDC, LDLR, EPHB3, RPN2, ZNF83, SUN2, MAP3K7, DYNC1LI2, FTSJ1, ATP6V0C, DNAJB9, MYL6, SNRPB, CBX6, B4GALT1, ACAP2, SLC30A7, PLAUR, TRAPPC9, APTX, DCAF8, SBNO2, CAMSAP2, ST13, SH3BGRL, FOXO3, TNPO2, LPCAT2, NIBAN2, PBX1, LTBP3, GTF3C2, TUBB, BEST1, PNPLA8, DNAJA3, PLEC, UBAP2L, IRF6, TNIP2, XPO7, METRN, MAP1B, ABHD11, ERGIC1, SLC15A4, YIF1B, CD99, ALDOA, PTHLH, EIF5B, MACROH2A1, MYLK, YWHAB, ZNF133, PRODH2, PSMB2, LRP8, ZMYND8, ECPAS, HMG20B, BAG6, RPAP2, ELOVL1, CDC42EP3, CSDE1, TRPS1, ZNF444, EIF2S2, CLPTM1, NOP53, SFTPC, NIPSNAP1, CDC50A, G3BP1, JAK1, CRTAP, HGH1, PPM1F, LITAF, ECHDC2, LAMP2, OTUB1, ADNP, BMAL2, PGAP6, FASTK, KLF6, WDR77, PHF20, ITGAV, F2RL1, DHX36, GET4, TMED2, TBXA2R, CCDC92, FKBP5, PNN, CDC42BPA, ZCWPW1, GALNT10, HSP90AA1, RRBP1, PCNP, KLF7, PPP1CB, FNTA, TCF3, NIPAL3, BTG1, CDH1, ZDHHC5, EXD2, DKC1, KLC1, SLC52A2, HNRNPUL1, IGFBP3, WFS1, PPARD, SPOCK2, NCOR1, PMEPA1, ATP6V1D, MICAL3, DLG1, ADNP2, SEL1L, RIMKLB, SREBF2, RHOT2, NFKB2, NF2, SF3B1, PUM1, SEMA6A, ICMT, SNX24, GRB2, SKIC8, PTGDS, MLXIP, RNF24, TMEM87B, PPIF, FADS3, IHH, ABCC3, MTX3, CKAP5, PDCD4, SPOP, SRSF2, PON2, TOX4, SOX4, TRAK1, SSH3, EFEMP1, SPINT1, FNDC3B, GSPT1, MRPS18B, NFAT5, TUSC2, CIRBP, INHBA, PTGS2, UTP4, MAPKAPK2, SEMA6B, OSBP2, ILF3, ZNRF1, ATG7, HMGCR, ENAH, LMNA, EGFR, HNRNPC, ULBP2, PGLS, SGCB, PAWR, USP21, SLC7A1, WRAP53, PTPRF, PLA2G4B, FXYD5, ERO1A, ATP5F1C, ZKSCAN1, TMEM230, TMC6, LYPLA1, THOC2, KRTAP4-7, ADAM9, CBS, HPSE, RTL10, RTEL1, ABCA1, FLNA, GNAQ, LTBP1, SS18, ECHDC1, PIGQ, DNAJB6, TP53, RAE1, ANKFY1, TACC2, FSTL3, FUT6, UPF3A, ADPGK, MYCBP2, CHFR, PDGFC, EIF2B4, PQBP1, CBFA2T2, MIB1, SFXN4, ALKBH5, ANKRD11, AGTRAP, PSMD12, GTPBP1, SLC25A11, HLA-C, CEP164, FEZ2, HIVEP3, CREB3L2, TIMM17A, RYBP, HMGN4, PAXBP1, SIN3B, RNPS1, MYO9B, SUPT20H, DBI, DAXX, F11R, MARK4, GOLGA7, BCAR3, PHF23, MAP1LC3A, TCF7L2, GNG12, IDH1, DST, TRAF4, COL4A2, SLC29A1, ATP8B2, CYFIP1, NLRP1, KPNA3, PDLIM4, AFF4, IGSF3, CDC5L, GTF3C1, FUBP1, CDK3, FARP1, SLC16A1, MAP3K20, WIPF2, NEMF, PPP4R3A, ARHGEF1, GATAD1, IRAK1, SOX9, FNBP4, PLXNA3, CD109, REEP5, DBF4B, AGO2, PTAFR, COPB1, SFN, AQP3, C6orf89, MFAP5, CORO1C, CFB, HNRNPA2B1, TMEM127, TAX1BP1, DENND2C, HSP90B1, EPS8L1, ANXA4, PAK4, G3BP2, STX16, CRIM1, CDS1, GFPT1, NETO2, FBRS, CITED2, SRP72, RIPOR1, COL7A1, ESRRA, CYBRD1, ANXA7, DDX21, MAN2A1, SQSTM1, ERBIN, C11orf24, NIPAL2, MAN1B1, RAB4B, HAX1, ANKRD17, APP, SLC39A14, NACA, STYXL1, PURB, NEO1, EPHB2, CSRNP2, ATXN7, MED16, EPHA4, ABHD16A, KDELR1, SCAND1, MMP25, ADCY9, AMOTL1, TGOLN2, PARG, BCL2L11, CLN6, NNMT, CCDC80, AP2S1, PITPNA, IKBKG, FGD2, RASAL2, SAR1A, BABAM2, RSBN1, SLC11A2, RAB11FIP3, CYP1B1, ZRANB1, ESRP1, SIRT6, PTBP1, POLR1D, MID1, ANGEL1, COLGALT1, TSPAN3, PHC2, GNB1, ITGA6, PABPN1, KPNA6, SLC25A36, SF3A1, NOTCH2, GALNT2, SRD5A1, RAB18, PDCD5, FBXO42, DUSP6, ST14, MRPL30, NFIC, MLLT6, ATF6, NUFIP2, SETX, ATP6AP2, UBE2Z, PRMT2, ARID4B, STK24, HAPSTR1, OTUB2, PRKCSH, MLEC, DNAJC10, UBXN4, ADARB1, YTHDF2, CLDN1, SNX19, FBXW2, GRHPR, PPIC, DXO, RALY, GIT1, SLC23A2, MRPL9, TMBIM6, NBL1, SRCAP, PDCD6IP, MXRA7, NDUFB10, LNPEP, SEC23B, XIAP, MYO1C, CXCL8, CMPK1, MYO5A, PGRMC1, RNF126, DGCR2, TMBIM4, HLA-F

Column: 1471-2105-11-108.nxml--Unnamed_0
Caption: We generated 687 SplicerAV Indexes from the 2**4**  Isoform changes in gene expression significantly associated with patient outcomes in both validation datasetsGene Symbol†ARHGEF7DPP7EIF4E2MAPKAP1SLC28A10PDXKPOLISFPQSIVA1SSU72TFDP2TIMP2TncRNAWDFY3WDR26
Genes (5): SRC, MYC, E2F3, CTNNB1, HRAS

Column: 1471-2105-11-108.nxml--SplicerAV_Predictions
Genes (13): PDXK, EIF4E2, TIMP2, WDFY3, TFDP2, DPP7, SIVA1, MAPKAP1, POLI, SFPQ, ARHGEF7, WDR26, SSU72
